Gene lists read by software from the paper's tables and supplementary files (Rummagene). Names were converted to human gene symbols, whatever the organism studied; row order is not kept.

Genes (253): ACO2, ACTR8, ADARB1, AFF1, AGK, AGO4, AHCYL1, AHCYL2, AHSA1, AKIRIN2, ALS2CL, ANKRD28, AP3M1, AREL1, ARHGEF2, ARL6, ATP6AP2, BAG1, BAIAP2, BIRC6, BLZF1, BPNT2, BTBD3, BTBD9, CAB39, CABIN1, CCDC18, CCDC6, CCT4, CDCA3, CDK17, CEP135, CEP170B, CEP250, CEP57, CEP89, CHD1, CHD2, CHRNA5, CHTOP, CIAO2A, CLTC, COL18A1, COL4A5, CPT1A, CUEDC2, CXXC1, CYFIP1, DCAKD, DCTD, DCUN1D3, DCUN1D4, DDA1, DDX23, DENND1B, DHX38, DLG5, DMXL1, DNAJC11, DNMBP, DOCK11, DPY19L4, DPYD, DST, DUSP11, ECHS1, EFR3A, EHMT1, ELAPOR2, ELP3, EMC10, EMP3, ERCC2, EXO5, FAM114A2, FANCC, FANCG, FAT1, FCHSD1, FGFR1OP2, FIS1, FNDC3B, FNIP1, FOXM1, GAK, GBE1, GIT1, GPD1L, GPSM2, HACL1, HDAC6, HOMER3, HTRA2, HYOU1, IBTK, IMPA2, INTS4, ITGAV, ITPR1, KARS1, KDM6A, KIF15, KIF27, KMT5C, KNL1, KNTC1, LAMA5, LAMB1, LLGL1, LPCAT4, LTBR, MAST2, MBD2, MED12, MED17, MED24, MED4, MGAT5, MIPOL1, MLLT6, MMAB, MMS19, MPRIP, MRPL13, MRPS27, MVP, NCAPD3, NCBP1, NCKIPSD, NCOA5, NEDD4, NENF, NFKBIZ, NIN, NT5C2, NT5DC1, NT5DC2, NTHL1, NUP205, ORC3, OSBPL3, OSBPL5, OSBPL9, OSTF1, P4HA3, PAM, PDE3A, PGGHG, PHF19, PHKA2, PKN2, PLEKHA7, PLIN3, PLXNB1, PNPLA2, PODXL, POLA1, PPIG, PPP2R5B, PPP4C, PPP6R2, PRKCZ, PRPF38B, PYGL, R3HCC1, R3HDM1, RAE1, RBIS, RBM26, RBMX, RCN2, REXO4, RFC1, RIDA, RLIG1, RMND1, RNF213, RNF215, RPS6KB1, RUSC1, SCD5, SEC23A, SETD3, SF3B1, SH3BP4, SHMT2, SHTN1, SIRT2, SLC18B1, SLC25A23, SLC25A40, SLC60A2, SLC7A6, SMARCAD1, SMARCD2, SNRK, SNRPD3, SOAT1, SOX13, SPAG1, SRC, SREK1, SRPRA, SRRM2, SRSF2, SSR4, ST3GAL1, STARD3, SURF6, SYCP2, TAF4B, TATDN2, TBC1D22B, TDRD7, TELO2, TEP1, TEX30, TGDS, TIA1, TMEM131, TMEM18, TNFAIP3, TRPM7, TTC17, TTC27, U2AF1, UBR4, UBTF, UGGT1, USP14, USP20, USP33, USP37, VIPAS39, VLDLR, VMA12, VPS13C, VPS33B, VPS35, WDR12, WDR19, WDR43, WDR77, WRAP53, YARS2, YEATS2, ZFYVE9, ZMYM2, ZNF2, ZNF276, ZNF616, ZNF791, ZNHIT6
Column: 12977_2017_330_MOESM10_ESM.xlsx-Table5-Table_S5_Dataset_from_RNA-seq_showing_genes_with_alternative_splicing_changes_in_cells_treated_with_9147791

Genes (984): AARS1, ABCC3, ABCG1, ABHD6, ABITRAM, ACADVL, ACAP3, ACER2, ACOT9, ACTN1, ADD1, ADI1, ADO, AFG1L, AGPAT2, AHCTF1, AIDA, AIFM1, AIRIM, AJUBA, AKIP1, AKIRIN2, ALDH2, ALDOC, ALG5, ALKBH8, ALX1, ANKHD1, ANKRD40, ANKRD50, ANKS1A, ANXA5, ANXA6, AOPEP, AP2M1, AP3S2, AP5S1, APBA3, APBB1, APOBEC3B, ARF1, ARF3, ARG2, ARHGAP11A, ARHGAP26, ARHGAP42, ARHGEF2, ARHGEF4, ARK2N, ARL17B, ARL4D, ARMC10, ARMH3, ARPC5, ARSJ, ASB7, ASB8, ASCC1, ASNS, ASNSD1, ATF4, ATG12, ATG16L1, ATG4B, ATIC, ATP23, ATP2B1, ATP5PD, ATP6V0A1, ATP6V1B2, ATP8B1, ATXN7L2, AUP1, AVL9, AXIN1, B3GNT5, B4GALT5, BAG6, BAZ1B, BCAR1, BCAR3, BCL7A, BCOR, BCORL1, BEST1, BICD1, BIVM, BMAL1, BMP2K, BMPR1B, BRAT1, BRME1, BST2, BTRC, BUD13, C15orf61, C17orf75, C1D, C1orf115, C22orf23, C5orf15, C7orf25, CA5B, CACNG4, CALD1, CAP2, CAPN1, CARMIL1, CARS1, CASP8, CASTOR2, CAT, CAV1, CAV2, CAVIN1, CC2D2A, CCDC102A, CCDC150, CCDC174, CCDC22, CCDC25, CCDC40, CCDC85C, CCDC91, CCDC92, CCN1, CCN2, CCNB1IP1, CCNJ, CCNT2, CD276, CDADC1, CDC42EP3, CDK1, CDK17, CDK4, CDK8, CDKL1, CDKN2AIP, CDKN2C, CEBPG, CEP104, CEP20, CEP70, CEP83, CERS5, CERT1, CES2, CFAP97, CGN, CGRRF1, CHAC1, CHCHD4, CHN1, CHN2, CILK1, CITED2, CLBA1, CLCN2, CLCN5, CLEC2D, CLIC4, CLPTM1L, CMC4, CNN2, CNNM3, CNOT4, COA1, COG1, COG8, COL9A3, COMMD1, COMMD4, COP1, COPS7B, COX19, COX7A2, COX7A2L, CPD, CREB1, CRISPLD2, CRTC3, CSDC2, CSE1L, CSGALNACT2, CSNK1A1, CSNK2A1, CSRNP2, CSRP2, CST3, CTH, CTNND1, CTSL, CTTNBP2, CUEDC2, CWC25, CXADR, CYFIP1, CYP2R1, CYP2S1, CYTH3, DAB2, DAG1, DAGLB, DBF4B, DCAF17, DCAF6, DCLRE1A, DCXR, DDB2, DDR1, DDX10, DDX31, DDX50, DENND2B, DENND4B, DESI1, DESI2, DET1, DGCR2, DGKQ, DHX35, DLG4, DMAP1, DNAAF2, DNAH14, DNAH17, DNAJA3, DNAJB14, DNASE2, DNMT3L, DOCK1, DOCK8, DPH5, DPH7, DPM2, DPYSL2, DRC8, DSE, DUS4L, DUSP1, DUSP8, DYM, DYNC1I2, DYNLT1, DYRK2, EARS2, ECI1, ECT2, EDA2R, EDEM1, EEF1AKMT3, EEF2KMT, EEIG1, EIF1, EIF2S2, EIF2S3, EIF4EBP1, ELMO2, ELP3, EMP2, ENOPH1, ENTR1, EPB41, EPB41L2, EPB41L4A, EPM2AIP1, EPRS1, ERCC2, ERGIC1, ERICH1, ERMAP, ERRFI1, ESAM, ESCO1, ESF1, ESRRA, ESYT2, ETV4, ETV6, EVA1B, F2R, FAM107B, FAM114A1, FAM133B, FAM13B, FAM199X, FAM217B, FAM241A, FAM86B1, FAM86B2, FAR1, FARP1, FASTKD2, FBXL2, FBXO22, FBXO28, FBXO45, FBXW11, FBXW4, FCMR, FDFT1, FECH, FEM1C, FEZ2, FGFR3, FLCN, FLII, FLYWCH1, FOSL2, FOXF1, FOXJ2, FOXJ3, FOXN2, FRAT1, FSAF1, FSTL1, FUBP1, FXYD5, FZD2, FZR1, GABARAPL2, GADD45A, GALNT2, GATA5, GBA2, GCC1, GDF15, GDPD5, GGA3, GJD3, GLCCI1, GLI2, GNA13, GNG10, GNL1, GOLGA5, GORAB, GORASP1, GOSR1, GPC5, GPCPD1, GPD1L, GPR146, GPR176, GPRASP3, GPT2, GRAMD1C, GRAMD2B, GRB10, GRPEL2, GTF2H3, GTF3C1, H3-3A, H3C2, HACL1, HADHA, HADHB, HAPSTR1, HAUS3, HAUS4, HAUS6, HAX1, HDAC1, HDHD2, HEBP1, HECTD1, HEG1, HIF1A, HIKESHI, HINT3, HIPK1, HJURP, HMGB3, HMGN3, HNRNPH2, HPF1, HPS3, HSD17B1, HSPA9, HSPB6, HSPB8, IBTK, ICAM1, ID3, IDH2, IDI1, IFNGR1, IFRD1, IFT38, IKBIP, IMMT, IMPA2, INCENP, INO80C, INPP1, IPO13, IQCB1, ISCU, ITGA5, ITPKC, IVNS1ABP, JTB, KANK2, KANSL2, KCNJ2, KCTD1, KCTD13, KCTD15, KCTD20, KHDRBS1, KHSRP, KIAA0232, KIAA0753, KIAA2013, KIF11, KIF18B, KIF20B, KIF3B, KIF5C, KIFC1, KITLG, KLF11, KLF9, KLHDC3, KLHL35, KMT5A, KNL1, KPNA2, KRR1, KYAT3, LAMTOR3, LAPTM4B, LARP6, LARS1, LGALS9, LGTN, LHPP, LIG3, LIN7B, LMO7, LONP1, LRIF1, LRPPRC, LRRC37A3, LRRC37B, LRRC8D, LRSAM1, LTAP1, LYRM2, LYSMD1, LZTR1, MACIR, MAGT1, MAK16, MAML2, MANF, MAP1B, MAP3K12, MAP3K14, MAP4K4, MAT2A, MATCAP2, MB21D2, MBD6, MBLAC2, MBNL1, MCRIP1, MCTP1, MDH1, MDM4, MED1, MED14, MEGF8, MFAP2, MFSD12, MGRN1, MIMS1, MISP, MKKS, MKLN1, MLKL, MLLT1, MLPH, MORC2, MORN4, MPPED2, MRNIP, MRPL1, MRPS14, MRPS16, MRPS18B, MRPS31, MRPS9, MRTFA, MSANTD4, MSL1, MSRB3, MTARC1, MTCH1, MTERF3, MTHFS, MTIF2, MTMR9, MTNAP1, MTO1, MTRFR, MTSS2, MVD, MXD3, MXD4, MXI1, MYADM, MYBBP1A, MYL9, MYSM1, NADK, NANP, NAPG, NARS1, NBPF3, NCAPG, NCAPH, NCK1, NDC80, NDRG2, NDUFA10, NDUFA7, NEDD4, NEK6, NET1, NEXN, NFIL3, NFX1, NFXL1, NGRN, NHLRC2, NKAPD1, NNT, NOTUM, NPEPPS, NPRL2, NPTX1, NR2C1, NRBF2, NREP, NRGN, NSMAF, NSRP1, NT5DC2, NT5DC3, NTN4, NUAK2, NUDT4, NUFIP2, NUP133, NUPR1, NUSAP1, NUTF2, NXN, NXT1, OAZ2, OBI1, ODR4, ORMDL2, OSMR, OSR2, OTUD6B, P2RY6, PALS1, PAM16, PAPSS1, PARP6, PARS2, PARVA, PATL1, PBRM1, PCDHB2, PCGF3, PCK2, PCLO, PDCD6IP, PDCD7, PDE8B, PDGFB, PDGFD, PDGFRL, PDHB, PDIA3, PDK3, PDP2, PDS5B, PDSS2, PDXK, PELO, PEX11B, PEX19, PFDN2, PFKFB4, PGPEP1, PHF1, PHGDH, PHLDA1, PHYKPL, PIGG, PIGZ, PIN4, PIP4K2C, PIP4P2, PLD2, PLD3, PLD6, PLEKHA1, PLEKHG3, PLEKHG4, PLEKHG5, PLGRKT, PLK3, PLK4, PLPP1, PLRG1, PLS3, PNPO, POC5, POLR1B, POLR2L, POLR3H, POLRMT, PORCN, PPIE, PPP1R13L, PPP1R26, PPP2R1B, PPP4R3B, PPP6R3, PPTC7, PRAF2, PRC1, PRDX5, PREP, PRKAB1, PRKAB2, PRKAG2, PRKCI, PROC, PROCR, PROSER1, PROSER3, PRPF38B, PRPSAP2, PRRX2, PSAT1, PSME3IP1, PSPH, PTCD2, PTER, PTP4A3, PTPN13, PUS10, PVR, PXDC1, QKI, QRICH1, R3HDM1, RAB14, RAB1B, RAB3GAP1, RAB3GAP2, RAB4A, RAD23A, RAD51C, RALGAPB, RAPGEF1, RBCK1, RBM15B, RBM18, RBM24, RBSN, RCAN3, RCC1L, RCL1, RDH14, REEP5, REPS1, RESF1, RETSAT, RFNG, RHBDD1, RHBDD2, RHOBTB2, RIDA, RILPL1, RIMOC1, RIOX2, RIPK1, RIPK2, RLF, RLIM, RNF135, RNF139, RNF14, RNF146, RNF185, RNF187, RNF212, RNF39, RNF41, RPL22L1, RPRD1A, RPUSD3, RRAS, RSAD1, RSRC2, RTL8C, RTTN, RUNDC1, S100A10, SACK1D, SACK1G, SAMD14, SAP130, SCAND1, SCAND3, SCD5, SCMH1, SDHAF3, SEC23A, SEC31B, SECISBP2, SEMA3F, SENP1, SENP5, SEPHS2, SERINC2, SETBP1, SETD4, SETMAR, SFPQ, SH2D4A, SH3BGR, SHPK, SIAH1, SIAH2, SIKE1, SKA2, SLC10A3, SLC16A1, SLC1A5, SLC22A15, SLC25A23, SLC26A11, SLC29A1, SLC35B3, SLC35D4, SLC35F6, SLC38A6, SLC39A6, SLC6A15, SLC6A9, SLC9A3, SMARCA1, SMARCA5, SMARCC1, SMC2, SMC4, SMS, SMTN, SNAPC5, SNX10, SNX7, SOD1, SOX12, SPCS1, SPDL1, SPOUT1, SPR, SPRED2, SPRYD4, SPTAN1, SPTSSA, SQSTM1, SRPK1, SRSF10, SS18L1, SSR4, ST6GALNAC4, ST7L, STAMBP, STARD4, STK24, STK36, STK38, STK40, STMN1, STX4, SUN1, SUPT16H, SUPT3H, SWAP70, SYNPO, TAB1, TADA2B, TAF1C, TAF3, TAF4B, TAGLN, TAGLN2, TATDN1, TBC1D23, TBC1D25, TBC1D31, TBCCD1, TBCD, TBL1X, TBX1, TCEA1, TCTA, TDP2, TEX2, TEX261, TFAP2A, TGDS, TGFA, THAP2, TIGD2, TIGD6, TIMELESS, TIMM17B, TIMP4, TIPRL, TLCD5, TLE3, TM4SF1, TM4SF19, TM9SF4, TMA16, TMED9, TMEM120B, TMEM126B, TMEM128, TMEM134, TMEM138, TMEM139, TMEM167B, TMEM184B, TMEM243, TMEM248, TMEM33, TMEM51, TMEM68, TMEM69, TMSB10, TNKS2, TNS3, TOGARAM1, TOM1, TOP1, TOP2B, TOR3A, TPD52, TPK1, TRAPPC6B, TRIB3, TRIM11, TRIM38, TRIM5, TRIM8, TRIP12, TRIP13, TRMT2A, TRMT44, TRNP1, TRNT1, TRUB2, TSEN15, TSEN2, TSLIG2, TSPAN14, TSR2, TSSK6, TTC13, TTC17, TTC9C, TTLL4, TUBA1C, TUBGCP4, TXNDC11, TXNRD2, TYW5, UBAP2, UBAP2L, UBE2E3, UBE2F, UBE3A, UBE3D, UBL5, UBXN2B, UNC13D, UPF1, UPP1, UQCC6, USP13, USP3, USP43, USP45, VHL, VPS45, VPS4B, WARS1, WDCP, WDFY1, WDR73, WDR86, XBP1, XPNPEP3, XPO5, XPO7, XPOT, YAP1, YARS1, ZBED1, ZBED5, ZBTB14, ZBTB21, ZBTB26, ZBTB34, ZBTB8A, ZC3H14, ZC3H4, ZC3H7A, ZC3H8, ZCCHC4, ZCCHC8, ZCCHC9, ZFAND1, ZFP30, ZFP36L2, ZFP64, ZFYVE27, ZHX2, ZIC2, ZNF12, ZNF133, ZNF184, ZNF195, ZNF217, ZNF239, ZNF25, ZNF28, ZNF319, ZNF320, ZNF354A, ZNF354B, ZNF410, ZNF419, ZNF433, ZNF445, ZNF488, ZNF493, ZNF500, ZNF547, ZNF554, ZNF558, ZNF566, ZNF567, ZNF592, ZNF619, ZNF664, ZNF669, ZNF700, ZNF706, ZNF746, ZNF747, ZNF764, ZNF770, ZNF780A, ZNF780B, ZNF800, ZNF91, ZRSR2, ZSCAN12, ZSCAN30, ZSCAN9, ZSWIM7
Column: 12977_2017_330_MOESM11_ESM.xlsx-Table6-Table_S6_Dataset_from_RNA-seq_quantitating_the_expression_levels_of_genes_in_cells_treated_with_9147791

Paper: PMC5267425
